Source: Rummagene, which extracts columns of genes from supplementary tables. Genes are given as human symbols even where the study used another organism, and not in the table's order.

Genes (30): ASXL1, BRAF, CCND1, CCR7, CDKN2A, COL6A6, DNMT3A, EOMES, FAS, FOXP3, GRK4, IDH2, KDM6A, KMT2D, MAPK1, MLH1, NCOA2, NOTCH1, PBRM1, PDGFRA, PKNOX2, PRF1, RBM10, RYR2, SH2D1A, SOS1, STAT3, TET2, TTN, WT1
Column: 13023_2026_4199_MOESM1_ESM.docx-1-ALK

Genes (30): ATM, BCL2L1, BRD4, CD274, CDKN2B, CSF1R, DUSP4, ERBB2, FBXW7, GATA1, HLA-DQA1, ING1, KDR, KMT2E, MAPK8, MSH2, NCOA4, NOTCH2, PBX1, PHIP, PLXNA2, PTEN, RET, SCN1A, SHOC2, SPRED1, STK11, TLR7, U2AF1, XIAP
Column: 13023_2026_4199_MOESM1_ESM.docx-1-ANKRD50

Genes (30): ATP4A, BCOR, CALR, CDC73, CEBPA, CSF3R, ECE1, ERBB3, FCGBP, GATA2, HLA-DQB2, ITIH6, KIF5B, KRAS, MAPK14, MSH6, NCOR2, NRAS, PCDHA8, PICK1, PMS2, PTPN11, RICTOR, SEC62, SLC10A6, SREBF1, STX11, TLR8, UNC13B, ZRSR2
Column: 13023_2026_4199_MOESM1_ESM.docx-1-ANO10

Genes (28): ATP9A, BCORL1, CASK, CDH1, CEP85, CTNNB1, EFNA4, ERBB4, FGFR2, GNAQ, HNF1A, IKBKG, JAK1, KIR2DL4, LYST, MDM2, NT5DC3, PDCD1, PIK3CA, PNISR, RAB27A, ROS1, SETBP1, SLC29A3, SRSF2, STXBP2, TP53, UNC13D
Column: 13023_2026_4199_MOESM1_ESM.docx-1-AP3B1

Genes (28): ATRX, BIRC3, CBL, CDK6, CHEK2, DKK2, EGFR, ETV6, FGFR3, GNAS, HRAS, JAK2, KIT, MAP2K1, MDM4, MYC, NF1, NTRK1, PDCD1LG2, PIK3CD, POLD1, RAF1, RPS6, SETD2, SMAD6, ST8SIA1, TAP2, VCL
Column: 13023_2026_4199_MOESM1_ESM.docx-1-ARAF

Genes (29): B2M, CDKN1A, CHMP1A, DNAH7, EMSY, EZH2, FLT3, GPR15, GREB1L, IDH1, KDM5A, KMT2B, LRTM3, MAP3K1, MET, MYD88, NFKB1, PAX5, PDCD2, PIK3R2, POLE, RB1, RUNX1, SF3B1, SMPD1, STAG2, TERT, TSC1, VEGFA
Column: 13023_2026_4199_MOESM1_ESM.docx-1-ARID1B

Paper: PMC12903575
